Source: Rummagene, which extracts columns of genes from supplementary tables. Genes are given as human symbols even where the study used another organism, and not in the table's order.

Genes (190): CD99 LAG3 LAIR1 PLAUR TFRC CR2 TNFSF10 C5AR1 IGF1R CD69 CDH5 CD24 INSR CD209 CD163 ITGB1 NCR3 NCAM1 LILRB1 MME TNFSF4 CD58 SLAMF1 CD34 IFNGR1 KIT CD93 CD70 NECTIN2 ITGB4 ITGA2B SPN LIFR ABCG2 FUT4 TNFRSF13B IL7R BSG CD38 LY75 PTGDR2 NGFR CCR3 CSF2RB PECAM1 ICAM1 ITGB3 CD8A CD53 BCAM TNFRSF1B DPP4 CD226 L1CAM CD9 CD46 GP5 GP9 THY1 TNFRSF1A SELPLG NCR2 CD48 LY9 FASLG ABCB1 PSG1 KLRB1 CD274 KLRG1 SEMA7A IL2RG BST1 CD37 TNFRSF8 CD200 IL6R F3 CD14 SEMA4D IL12RB1 CR1 CD2 CD86 IL2RB IL10RA FCAR PDCD1LG2 CCR5 LY86 CD6 B2M CEACAM8 CD22 FCGR1A IGLL1 TNFSF8 PDCD1 CD80 CD7 CD84 ITGB2 TSPAN7 CD180 CD40LG CCR6 CXCR3 CD63 IL3RA SIRPB1 NT5E KLRD1 MRC1 THBD TNFRSF9 MADCAM1 CD59 SDC1 IL4R CD164 CD36 CCR7 B3GAT1 CD5 ANPEP CD33 LAMP2 SELE CD81 CSF3R KLRK1 VCAM1 FCGR3B GYPA CD109 MCAM CD72 SELP ITGA1 ICOSLG SELL SIGLEC7 KDR CD4 ALCAM CD177 LRP1 CSF2RA F11R CXCR1 CD19 FCER2 ICOS CD244 ITGAE ENTPD1 ITGA6 LY6D CD151 IL1R2 NCR1 FLT3 ERBB2 TLR2 CD74 TNFRSF18 CD47 PTPRC CD28 CD27 IL5RA LAMP1 VPREB1 TNFRSF13C IL6ST CD83 KIR2DS1 MUC1 TLR4 CD40 FAS CTLA4 ICAM2 KIR3DL1 CD55 ICAM3 TNFSF9 TNFRSF4 CD44 ITGA5
Column: 41467_2026_76180_MOESM4_ESM.xlsx-Figure_1-Figure_1c

Genes (174): B3GAT1 CD180 PDCD1LG2 TNFSF8 CD5 F3 CD109 CSF3R CD200 CD84 TNFRSF4 CD4 KLRB1 INSR PLAUR CD38 FCGR3B KIR3DL1 SELE NCR2 ITGA5 ICAM3 FUT4 C5AR1 KDR IL2RB IL10RA IL3RA KLRD1 CD59 FCER2 PTPRC FAS FLT3 IL6ST ITGB2 TNFRSF1B CD2 GP9 KIT CD33 KLRK1 TSPAN7 IL7R THY1 CD83 CSF2RA ITGB1 LY75 IGF1R CD48 CD58 CD163 CD177 PSG1 TNFRSF9 MRC1 LAIR1 ENTPD1 BSG CD6 TNFRSF13B NECTIN2 ALCAM CD81 CD27 CD93 PDCD1 LAMP2 ITGA6 IL1R2 ERBB2 TNFRSF1A CD19 CCR3 SIRPB1 CD40 LIFR SLAMF1 CD22 GYPA CD55 IFNGR1 SEMA4D CD63 LY9 F11R CD151 ANPEP ICAM1 MCAM CD70 CD244 CD274 SELPLG KIR2DS1 CR2 ABCB1 CXCR3 LILRB1 CD14 FASLG PECAM1 L1CAM TNFRSF13C CDH5 CD209 CTLA4 CCR5 PTGDR2 CD40LG CD53 TNFSF9 CCR7 CXCR1 CXCR4 CD36 ITGB4 CD28 FCAR CD226 ITGB3 SEMA7A NCR3 CR1 CD9 SELP CD24 IL2RG IL6R CD34 NCR1 SDC1 ICAM2 CD164 VCAM1 FCGR1A CD72 TLR2 CD69 NGFR ITGAE NT5E BCAM DPP4 TFRC MME CD86 TNFRSF8 CD46 IL12RB1 SELL NCAM1 B2M ABCG2 CD7 SPN CD99 LRP1 LAMP1 SIGLEC7 MUC1 ITGA1 THBD ICOSLG CCR6 CD47 CD37 CEACAM8 CD80 IL4R ICOS CD74 CD44
Column: 41467_2026_76180_MOESM4_ESM.xlsx-Figure_1-Unnamed_16; 41467_2026_76180_MOESM4_ESM.xlsx-Figure_1-Unnamed_20

Paper: PMC13482096
